Source: Rummagene, which extracts columns of genes from supplementary tables. Genes are given as human symbols even where the study used another organism, and not in the table's order.

Genes (10): ACKR2, C2, C3, C4A, C5, C6, C7, DIO2, DIO3, MAB21L3
Column: MPHYA6-000043-003998_1.nxml--Unnamed_0; MPHYA6-000043-003998_1.nxml--Subject
Caption: Table **II**  CoVs as a measure of overall heterogeneity of regional perfusion for seven normal lung dogs and seven diseased lung dogsNormalC1C2C3C4C5C6C7MeanDiseasedD1D2D3D4D5D6D7

Paper: PMC5438244
